Paper: PMC13595537
Source: Rummagene, which extracts columns of genes from supplementary tables. Genes are given as human symbols even where the study used another organism, and not in the table's order.

Column: 13567_2026_1822_MOESM6_ESM.xlsx-蛋白质鉴定简表-Gene_Names
Genes (72): ESR1 NMB NAA60 DDX56 TULP4 ZSCAN2 RPL24 PDCD5 ASPSCR1 MEFV ATP5MG DHX9 PABPC1 EFR3A FOXN4 ELF3 RPL28 PAX5 MTO1 H3-3B KRT1 DNAH5 WDR26 USP53 RCOR1 CBFB H1-4 SPATA31H1 ZNF335 HNRNPM KCP ERCC3 PARP1 HMGA2 HSP90AA1 NRG2 CASP8 NBEAL2 SAMSN1 ACP2 COL24A1 CAPRIN1 RPL30 RPS3 VIM RPL37 RSL1D1 ZC3HAV1 HNRNPC GPR101 SUGP1 RPL13 DYNC1H1 PSME4 HELZ2 AURKB ARK2C MT-CO2 SAFB2 CFAP43 CFDP1 ZNF649 RPL8 SEZ6 RPS25 KIAA1217 ACAT1 SETBP1 SF3B1 CLPB CUL7 CYP1A2

Column: 13567_2026_1822_MOESM6_ESM.xlsx-C-Gene_Names
Genes (6): ASPSCR1 PDCD5 RPS3 PSME4 SPATA31H1 NBEAL2

Column: 13567_2026_1822_MOESM6_ESM.xlsx-E-Gene_Names
Genes (17): HELZ2 HNRNPM SF3B1 ZC3HAV1 HSP90AA1 ESR1 HMGA2 ZSCAN2 AURKB TULP4 GPR101 ERCC3 EFR3A CFAP43 KRT1 RPL8 DYNC1H1

Column: 13567_2026_1822_MOESM6_ESM.xlsx-M-Gene_Names
Genes (7): CBFB PSME4 CAPRIN1 NMB WDR26 CLPB ATP5MG

Column: 13567_2026_1822_MOESM6_ESM.xlsx-NS1-Gene_Names
Genes (10): SAMSN1 ACAT1 SEZ6 MEFV RPL13 AURKB ACP2 SUGP1 PABPC1 SAFB2

Column: 13567_2026_1822_MOESM6_ESM.xlsx-P3Xflag_CMV-14-Gene_Names
Genes (8): DNAH5 RCOR1 USP53 COL24A1 ZNF335 KCP KIAA1217 NAA60

Column: 13567_2026_1822_MOESM6_ESM.xlsx-PCDNA3_1-HA-Gene_Names
Genes (24): ELF3 PABPC1 NRG2 CYP1A2 RPL28 CASP8 H1-4 RPS25 ZNF649 RPL30 RPL37 RSL1D1 RPL13 H3-3B DDX56 RPL24 HNRNPC PAX5 SETBP1 PARP1 VIM RPS3 DHX9 MTO1

Column: 13567_2026_1822_MOESM6_ESM.xlsx-PCDNA3_1-HA-N-5-Gene_Names
Genes (9): PARP1 RPL37 MT-CO2 KRT1 ARK2C CFDP1 CUL7 FOXN4 NAA60
